Paper: PMC3420968
Gene lists read by software from the paper's tables and supplementary files (Rummagene). Names were converted to human gene symbols, whatever the organism studied; row order is not kept.

Column: v1.xml-Table_2-Name_of_gene_containing_the_SNP
Genes (6): KAZN, LPIN2, HADH, DDHD1, FHAD1, OPCML

Column: v1.xml-Table_5-Gene_symbol
Genes (12): DMD, HADH, CACNA1C, OPCML, FAIM2, DDHD1, SYN3, LPIN2, KAZN, SCN3A, CTBP2, GRM8
